Paper: PMC11065691
Source: Rummagene, which extracts columns of genes from supplementary tables. Genes are given as human symbols even where the study used another organism, and not in the table's order.

Column: 41388_2024_3002_MOESM1_ESM.pdf-1-0_SLC1A6
Genes (7): CAGE1 CSH2 CT83 DNAJC5B GDF9 NXF2B RNF148

Column: 41388_2024_3002_MOESM2_ESM.xlsx-Sheet1-Unnamed_1
Genes (44): AQP5 AURKC CRISP1 CSH2 CTAG1A CTAG1B CTNNA2 CYP19A1 DMP1 DNALI1 GDF9 GIP GPX5 HSD3B1 IGFBP1 INSL3 INSL4 KRT33B MAGEA1 MAGEA10 MAGEA12 MAGEA2 MAGEA2B MAGEA3 MAGEA6 MAGEA8 MAGEB2 NMBR PAGE1 PAGE4 PENK PSG11 PSG3 PSG9 RFX4 SLC1A6 SPAG6 SSX1 SSX5 TKTL1 TNP1 XAGE1A XAGE1B XAGE2

Column: 41388_2024_3002_MOESM2_ESM.xlsx-Sheet1-Unnamed_5
Genes (42): AQP5 AURKC CRISP1 CSH2 CTAG1B CTNNA2 CYP19A1 DMP1 DNALI1 GDF9 GIP GPX5 HSD3B1 IGFBP1 INSL3 INSL4 KRT33B MAGEA1 MAGEA10 MAGEA12 MAGEA2B MAGEA3 MAGEA6 MAGEA8 MAGEB2 NMBR PAGE1 PAGE4 PENK PSG11 PSG3 PSG9 RFX4 SLC1A6 SPAG6 SSX1 SSX5 TKTL1 TNP1 XAGE1A XAGE1B XAGE2
